Paper: PMC3765721
Source: Rummagene, which extracts columns of genes from supplementary tables. Genes are given as human symbols even where the study used another organism, and not in the table's order.

Column: 1471-2164-14-584-S5.xlsx-Additional_file_4-Unnamed_5; 1471-2164-14-584-S6.xlsx-Additional_file_5-Unnamed_5
Caption: gene. Then, the RPKM for an exon was calculated using the method mentioned in [**5**]  Additional file 5Raw digital expression levels of TE exons (RPKM)  Click here for file
Genes (1195): AAMDC AASS ABCA10 ABCC5 ABHD14B ABHD2 ABI1 ABI2 ABL2 ABR ABTB1 ACACA ACAD10 ACAD9 ACAT1 ACSBG1 ACTG2 ADAMTSL5 ADARB1 ADCY4 ADD1 ADD3 ADGRG1 ADIPOR2 ADK ADPGK AFF4 AGAP4 AGTRAP AIMP2 AIRIM ALDH5A1 ALG8 AMPD3 AMY2B ANAPC10 ANAPC11 ANAPC13 ANAPC15 ANAPC16 ANAPC5 ANGEL1 ANKK1 ANKRD10 ANKRD30A ANKRD46 ANKRD55 ANKS3 ANXA1 ANXA11 ANXA2 ANXA3 ANXA5 ANXA7 AOPEP AP3M1 AP4S1 APCDD1 APLP2 APOBEC3H ARB2A ARFIP1 ARHGAP22 ARHGEF39 ARHGEF6 ARIH1 ARL1 ARMC6 ARMC8 ARPC1A ARPC1B ARPC4 ARSG ARV1 ASB3 ASCC1 ATCAY ATE1 ATF7IP2 ATG10 ATG13 ATG4A ATM ATP23 ATP5F1A ATP5PF ATP6V1H ATP9B ATPAF2 AURKA AXDND1 B3GALNT1 BAALC BANP BCAS3 BCAS4 BCL2L1 BCL2L14 BCL7B BDH2 BDKRB1 BEND2 BIN2 BIRC3 BIRC5 BMERB1 BNIP2 BORCS8-MEF2B BRAT1 BRCC3 BRD8 BRD9 BRF2 BRK1 BTBD1 BTBD2 BTRC BUB1B C10orf90 C11orf58 C12orf43 C19orf47 C1orf141 C1orf146 C1orf174 C21orf91 CABP1 CADM1 CALCOCO2 CAMK1 CAMKK2 CANT1 CANX CAPRIN2 CAPZA2 CARD8 CARM1 CASD1 CASQ2 CBFA2T2 CBY1 CCDC149 CCDC186 CCDC25 CCDC7 CCDC74A CCDC74B CCDC77 CCDC82 CCM2 CCNY CCP110 CCT3 CCT7 CD160 CD55 CD59 CD99L2 CDA CDC123 CDC27 CDC42 CDC73 CDH13 CDH17 CDH5 CDS2 CEACAM19 CELF1 CENPN CEP350 CEP70 CES1 CFAP299 CFAP61 CFDP1 CFH CGREF1 CGRRF1 CHD6 CHEK2 CHID1 CHKB CHMP2B CHN1 CLCC1 CLDN15 CLEC1A CLEC2D CLIC4 CLN5 CLUL1 CMC1 CMC2 CNOT1 CNTN1 COA1 COA8 COBLL1 COG3 COG5 COG7 COL22A1 COL23A1 COL27A1 COMMD2 COPS5 COPS7B COQ3 COQ5 CORO2B COX14 COX16 COX4I1 COX5A COX7A2 COX7B CPNE3 CPQ CREB3L2 CRELD1 CRLF3 CRLS1 CRTAC1 CRYBB2 CSNK2A1 CSPP1 CSTF3 CTPS2 CWC25 CYFIP2 CYP4F12 CYP4F22 CYP7B1 DAB1 DAGLB DAP3 DCAF17 DCDC1 DCLRE1C DCP2 DCPS DDHD2 DDIAS DDX23 DDX27 DDX50 DDX52 DEAF1 DECR2 DEDD2 DEGS1 DENND10 DENND2C DESI2 DET1 DGCR2 DGKZ DGUOK DHRS12 DHRS9 DIABLO DISC1 DMKN DMWD DNAH7 DNAJA1 DNAJB13 DNAJC15 DNAJC3 DNAJC5G DNAJC7 DNAL1 DNMT1 DOCK8 DPH7 DPM1 DPP9 DRC3 DROSHA DTNA DTWD1 DTYMK DUOX1 DYM DYNC2LI1 DYNLRB1 DYNLT2B E2F3 ECHDC1 ECSIT EDC3 EED EEF1AKMT2 EEF1E1 EFCAB11 EFHC1 EFTUD2 EGFLAM EIF3D EIF3E EIF3G EIF3H EIPR1 ELF2 ELK3 ELMO1 ELMO2 ELP1 EMC8 EML2 EML4 ENPP3 ENTPD1 EPB41L1 EPHB6 EPM2A EPRS1 EPS15 ERAP1 ERCC4 ERGIC3 ERVFRD-1 ESRP1 ESYT2 ETFA ETFDH EVI5 EXOC3L1 EXOG EXOSC10 EXOSC9 EYA4 EZH1 EZH2 FADS1 FAIM FAIM2 FAM117A FAM124A FAM124B FAM133A FAM135A FAM13A FAM13B FAM204A FAM221A FAM3A FAM81B FAM91A1 FANK1 FARP1 FBH1 FBXL12 FBXO22 FBXO4 FBXO9 FBXW4 FCHO1 FCHSD2 FCRL1 FCSK FDPS FERRY3 FGD3 FHIT FHL5 FIGNL1 FKBP3 FKRP FKTN FOXJ2 FOXM1 FOXO1 FPGT FREM1 FUT8 FXYD5 GAB1 GABPB2 GALE GALK2 GANC GAPVD1 GART GAS7 GBA2 GCC2 GCDH GCFC2 GDAP2 GDPD5 GEMIN6 GFPT1 GGA1 GGT5 GIGYF2 GIPC1 GLE1 GLMN GLOD4 GLRX3 GLTP GMPR GMPS GNB1 GNPTG GOLGB1 GOLPH3L GPAT4 GPD1L GPD2 GPI GPR137B GPR171 GPR34 GPT2 GRIPAP1 GSG1L GSTO1 GSTO2 GSTT1 GTF2E2 GTF2H1 GTF2H2 GTF2I GTF3C2 GTF3C3 GULP1 HACD1 HAUS1 HAUS2 HEATR4 HEBP1 HECW1 HEXD HID1 HIGD1A HINFP HINT1 HK1 HMOX2 HNMT HOMEZ HOOK2 HOOK3 HPS1 HPS5 HSD11B1L HSF1 HSF2 HYDIN ICAM2 IDS IFI27L1 IFIT3 IFNAR2 IFNGR2 IFT20 IFT52 IFT57 IFT80 IFT88 IGSF11 IHO1 IK IL18RAP IL4I1 IL4R ILF3 IMMT IMPA2 INIP INO80C INTS4 INTS8 IQCF1 IRAG1 IRAK4 ITFG1 ITGB7 ITSN1 KALRN KANK1 KARS1 KATNBL1 KCNMB2 KCNT2 KCTD20 KCTD6 KDM2A KDM4D KEAP1 KIAA0040 KIAA0586 KIAA0753 KIAA1328 KIDINS220 KIF1B KIF4A KIF6 KIFC3 KLF12 KLHL2 KLRC3 KMT2C KNL1 KPNA6 KYAT1 KYNU L1TD1 L3MBTL2 L3MBTL3 LARP4 LARS1 LCA5L LCLAT1 LDHA LETMD1 LGALS3 LGALS3BP LGMN LGTN LHFPL5 LIG4 LIMD1 LIN7B LIPT1 LITAF LMBR1 LNPK LONRF1 LOXL2 LPP LRIG2 LRRC36 LRRC8E LRWD1 LTAP1 LUC7L LUC7L3 LUZP1 LY6E LYPD6 MAGEB3 MAGI3 MALT1 MAN2C1 MANBAL MAP1S MAP2K5 MAPDA MAPKAP1 MARK3 MAST4 MASTL MATR3 MBNL1 MCAT MCM3 MCM8 MDH1 ME1 MEAK7 MECR MED1 MED15 MED20 MED24 MED9 MELK MEMO1 METAP1 METTL8 MFN2 MFSD11 MGST2 MIEF1 MIMS1 MINPP1 MIPOL1 MIS12 MIS18BP1 MISO1 MKRN1 MMP8 MMS19 MOBP MORF4L1 MORF4L2 MORN5 MOSPD1 MOV10 MPHOSPH6 MPPE1 MRM2 MRPL30 MRPL48 MRPS15 MS4A1 MSMB MSN MTERF3 MTERF4 MTHFD2 MTIF2 MTIF3 MTMR2 MTO1 MTRES1 MUC15 MVD MX2 MYCBPAP MYL10 MYO19 MYO5A MYO6 NADK NAP1L4 NASP NAT1 NCF1 NCLN NCOA7 NCOR1 NDNF NDST2 NDUFA12 NDUFA5 NDUFAB1 NDUFAF2 NDUFAF6 NDUFB2 NDUFB5 NDUFS4 NDUFS8 NEB NEDD4L NEK4 NEK7 NELFA NELL1 NFATC2IP NFKBID NFU1 NIPA2 NIPSNAP1 NIPSNAP3B NLRP2 NMI NMRAL1 NMT1 NOL11 NOSIP NOSTRIN NPAS3 NPAT NPEPPS NPLOC4 NRCAM NRG1 NSA2 NSD1 NSD2 NSMAF NSMCE2 NSUN3 NSUN7 NT5C2 NTRK3 NUCB1 NUCB2 NUDT1 NUDT5 NUMA1 NUMB NUP160 NUP62 NUP85 NUP88 NUSAP1 NVL NXF2 NXF2B NXPE3 OLA1 OLAH OPA1 OPN3 OSCAR OTUD6B P3H1 P4HA1 PAFAH1B1 PAK1IP1 PAM PCBP2 PCBP3 PCCB PCDH7 PCM1 PCSK2 PDCD4 PDLIM5 PDSS1 PDXDC1 PDXK PFDN5 PFKFB4 PGAP3 PGRMC1 PGS1 PHETA1 PHLDA3 PHLDB1 PHYHD1 PIAS2 PIGL PIGX PIK3C3 PIK3CD PIK3R3 PIP5K1B PJA2 PKIA PLA2G10 PLA2G15 PLA2G4C PLA2G5 PLAAT3 PLAAT5 PLCB4 PLEKHB2 PLEKHH2 PLS1 PNO1 PNPLA8 PODXL POLD1 POLD2 POLE2 POLG POLR1B POLR2B POLR2D POMT2 POT1 PPA2 PPAT PPHLN1 PPIA PPIL3 PPIP5K2 PPOX PPP1CC PPP2R2A PPP5C PPP6R2 PPP6R3 PPT1 PRC1 PRDX4 PRDX5 PRELID3A PRKAG1 PRKAG2 PRR5-ARHGAP8 PSEN1 PSMD14 PSMD7 PSPH PTER PTGR1 PTGS1 PTPN20 PTPRZ1 PTRH2 PUDP PUS10 QPRT R3HCC1L RAB10 RAB18 RAB5C RABGAP1 RABL3 RACK1 RAD9B RAF1 RALBP1 RALY RAN RAP1A RAP1B RARS2 RASA4 RASAL2 RBBP4 RBBP8 RBCK1 RBM23 RBM25 RBM47 RBP7 RCBTB1 RCSD1 RDX REV3L RFX1 RFX4 RHBDD3 RHOA RHOH RILPL1 RITA1 RMI1 RNF121 RNF146 RNF152 RNF180 RNF185 RNF24 RNGTT RNMT ROPN1 RPE RPF2 RPL18 RPL5 RPP14 RPP38 RPS15 RPS18 RPS19 RPS19BP1 RPS6KB2 RPS6KL1 RPS8 RPSA RPUSD4 RRM2B RSPH3 RSRC1 RSRC2 RTCA RUNX1T1 RUVBL2 S100A13 S100B SAE1 SAMD4B SAMD9L SAP18 SAP30BP SAR1B SARS2 SCYL2 SDF2 SDHAF2 SDHC SEC13 SEC22C SEC61A2 SELENOO SELENOP SELENOT SENP7 SERINC3 SERPINB9 SESN1 SETD2 SETDB1 SF3B3 SFMBT1 SFXN2 SGCB SGIP1 SGSH SH3BGRL SH3YL1 SHC1 SHLD2 SHMT1 SHTN1 SINHCAF SIRT2 SIRT5 SKAP1 SKIC3 SLC11A1 SLC16A12 SLC16A4 SLC16A6 SLC18B1 SLC19A3 SLC22A16 SLC22A23 SLC25A13 SLC25A32 SLC25A39 SLC25A40 SLC27A1 SLC2A9 SLC35A1 SLC35A3 SLC35B3 SLC35D2 SLC38A3 SLC3A2 SLC44A5 SLC4A10 SLC66A2 SLC66A3 SLC6A12 SLC7A6 SLC9B1 SLIT1 SMAD2 SMAD6 SMARCA1 SMARCA4 SMN2 SMOX SMPDL3B SMURF2 SMYD3 SNAP25 SNRNP35 SNRPN SNU13 SNURF SNX1 SNX11 SNX4 SNX6 SOD1 SORBS1 SP140 SPATA7 SPATS2 SPC25 SPG7 SPHK2 SPOP SREK1IP1 SRPX2 SRRM2 SRRT SSTR2 SSX1 ST3GAL5 ST6GALNAC6 STAG2 STAT6 STEAP3 STEEP1 STIM2 STK10 STK11 STRN4 STXBP6 STYK1 STYXL1 SUB1 SUGCT SUGT1 SULT1C2 SUPT3H SUSD3 SYMPK SYNJ2 SYPL1 SYT7 SYTL4 TAF11 TAF1B TAF6 TALDO1 TANGO2 TAOK3 TARDBP TASP1 TBATA TBC1D5 TBCB TBL1XR1 TBL1Y TBPL1 TCL1A TCTN2 TDP1 TESK2 TEX11 TEX28 TFIP11 TFPI TGM4 THOC1 THOP1 THRAP3 TIMM17A TIMM8B TINAG TK2 TKFC TKT TLL2 TLR2 TM2D3 TMC6 TMCO4 TMEM116 TMEM117 TMEM14A TMEM14C TMEM161B TMEM165 TMEM219 TMEM220 TMEM230 TMEM254 TMEM263 TMEM267 TMEM270 TMEM38B TMEM43 TMEM45B TMEM50B TMEM68 TMTC4 TMUB2 TNFRSF1A TNNT1 TOM1 TOP6BL TOR1AIP2 TP53I11 TP63 TPCN1 TPGS1 TPGS2 TPK1 TPM3 TPRKB TPX2 TRAF3 TRAF4 TRAFD1 TRAPPC12 TRAPPC2 TRIB3 TRIM13 TRIM14 TRIM3 TRIM37 TRIM38 TRIP12 TRIP4 TRMT2B TRNAU1AP TSC2 TSFM TSG101 TSPAN14 TTC19 TTC23 TTC4 TTC8 TTLL4 TTLL5 TUBB6 TUBD1 TUBGCP2 TXN2 TXNRD1 TYK2 UBAC2 UBAP1 UBE2D4 UBE2F UBE2G1 UBE2J2 UBE2K UBE2L3 UBE2V2 UBE3D UCHL5 UEVLD UGT3A2 UHRF2 UIMC1 ULK2 UQCC1 UQCRC2 UROS USP10 USP12 USP16 USP21 USP3 USP33 USP39 UTS2B VAX2 VEPH1 VGLL4 VHL VPS28 WARS1 WASHC2C WASHC4 WBP1 WBP2 WDHD1 WDR59 WDR89 WFDC3 WIPF1 WIPF2 WWOX WWP1 WWP2 XPO6 XRCC6 YEATS4 YES1 YIF1B YIPF1 YJU2B YME1L1 YY1AP1 ZBTB20 ZBTB25 ZCCHC17 ZCCHC7 ZDHHC13 ZFAND3 ZFP42 ZFP64 ZFPM2 ZHX3 ZMYND8 ZNF136 ZNF18 ZNF180 ZNF182 ZNF189 ZNF195 ZNF211 ZNF226 ZNF23 ZNF254 ZNF266 ZNF320 ZNF33B ZNF350 ZNF385B ZNF410 ZNF415 ZNF418 ZNF470 ZNF480 ZNF490 ZNF532 ZNF544 ZNF546 ZNF547 ZNF559 ZNF561 ZNF564 ZNF569 ZNF573 ZNF587 ZNF605 ZNF610 ZNF611 ZNF613 ZNF615 ZNF616 ZNF620 ZNF639 ZNF671 ZNF677 ZNF678 ZNF706 ZNF707 ZNF789 ZNF793 ZNF875 ZNHIT1 ZRANB3 ZSCAN18 ZSCAN21 ZYG11B

Column: 1471-2164-14-584-S3.xlsx-Additional_file_6-Unnamed_7
Caption: rescaled RPKM over 0.25 in at least two samples to be “highly expressed”. Accordingly, **3**  Additional file 3C2H2 ZNF genes hosting the highly-expressed TE exons  Click here for file
Genes (32): HINFP MATR3 USP39 ZBTB25 ZFP64 ZNF182 ZNF189 ZNF195 ZNF211 ZNF23 ZNF320 ZNF350 ZNF410 ZNF418 ZNF470 ZNF490 ZNF532 ZNF544 ZNF559 ZNF561 ZNF569 ZNF605 ZNF610 ZNF613 ZNF615 ZNF639 ZNF671 ZNF677 ZNF678 ZNF789 ZNF793 ZSCAN21
